Paper: PMC7060025
Gene lists read by software from the paper's tables and supplementary files (Rummagene). Names were converted to human gene symbols, whatever the organism studied; row order is not kept.

Column: pgpm-13-59.nxml--90-Rhab_Subset_Genes_Related_Pharmacological_Metabolism
Caption: descriptions of the molecular variants for the subsets 70-Rhab and 90-Rhab are shown in **Table 2**  Pharmacogenomic Profile Patient. Description of the Molecular Variants for the Subsets 70 Rhab and 90 Rhab90-Rhab panelNPC1L1MAF>1%CYP2D6CYP2C9UGT2B15UGT2B7ABCG8ABCB11ABCC4ABCB1SLCO1B3SLCO2B170-Rhab panel
Genes (34): ABCG8, ABCG2, CYP2B6, GAA, ABCG5, ALB, ADRB1, ABCB11, ADRA2C, GBE1, ADRA1A, ADRA1D, ADRA2B, ABCC5, CYP1A1, FKTN, ABCC2, ABCC1, ABCB1, ABCC4, AKR1C1, CYP1A2, AGTR1, ADRB2, ABCC3, CYP2C9, CYP2D6, ANPEP, ADRA2A, ADRA1B, FLAD1, CYP2C8, CYP2C19, AHR

Column: pgpm-13-59.nxml--70-Rhab_Subset_Genes_Related_Inherited_Myopathies
Genes (35): EDNRA, FKRP, CYP3A4, KCNJ4, TYMP, ITGB2, PRKAB2, PON3, PRKAG2, NPC1L1, NPPB, NFKB1, PRKAB1, PRKAG1, ITGAL, HIF1A, PRKAA1, GJA1, HSPA5, TWNK, IKBKB, PRKAA2, HMGCR, IGF1R, HDAC2, INSR, NFKB2, DPP4, TSFM, KCNH2, CYP3A5, NDUFC2, CYP2E1, CYP3A7, TK2

Column: pgpm-13-59.nxml--Unnamed_2
Genes (28): UGT2B15, SLC22A12, SLC22A11, PTGS2, SLC15A1, SLCO1B1, SLC22A8, SLC22A6, SOAT1, SLCO1B3, SELE, PRKAG3, SLC7A11, VCAM1, RPS6KA3, UGT2B17, SLC2A9, UGT1A3, XDH, SLC22A7, SLCO2B1, VEGFA, UGT2B7, PTGS1, SLC16A1, SLCO1A2, TP53, UGT1A1

Column: pgpm-13-59.nxml--Unnamed_3
Genes (30): FBP2, CYP2C8, ENO3, COQ8A, ANO5, ACADVL, ETFDH, CACNA1S, BCS1L, ABHD5, ETFB, DLD, ACAD9, CPT2, ADSL, FDX2, ACADM, AMPD1, DMD, DGUOK, ACADL, ETFA, DYSF, CPT1B, COQ2, CAV3, AHCY, ACADS, ALDOA, AGL

Column: pgpm-13-59.nxml--Unnamed_4
Genes (29): LPIN1, OBSCN, SLC22A5, PHKG1, PFKM, LAMP2, PYGM, ISCU, PNPLA2, HADHB, POLG, GYG1, PRKAG2, PGK1, PHKB, SUCLA2, RYR1, OPA3, PGM1, PGAM2, SLC25A20, POLG2, PHKA1, RRM2B, HADHA, GYS1, SCN4A, OPA1, LDHA

Column: pgpm-13-59.nxml--Genomic_Variants
Genes (11): ABCB11, NPC1L1, ABCB1, ABCC4, CYP2D6, SLCO2B1, CYP2C9, SLCO1B3, UGT2B7, UGT2B15, ABCG8
